Paper: PMC3871845
Source: Rummagene, which extracts columns of genes from supplementary tables. Genes are given as human symbols even where the study used another organism, and not in the table's order.

Column: pone.0082770.s002.xls-S2-Unnamed_8
Caption: essential splice site, 169 indels and 279 synonymous (Figure 1, and Tables 2 and **S2**)  List of all somatic mutations in early gastric cancers identified by exome sequencing.(XLS)  Click here for additional data file
Genes (1908): A4GNT, AADACL2, AADACL3, AADACL4, ABCA10, ABCA12, ABCA2, ABCA6, ABCA7, ABCA8, ABCB8, ABCC11, ABCC12, ABCC3, ABCF2, ABCG1, ABCG2, ABHD17B, ABHD2, ABI3, ABI3BP, ABL1, ACAD10, ACCS, ACE, ACIN1, ACOT11, ACOT9, ACSBG1, ACSBG2, ACSL1, ACSS1, ACTC1, ACTN2, ACTR3, ACTR6, ACVR1, ACVR2A, ADAD2, ADAM10, ADAM17, ADAM2, ADAM28, ADAM7, ADAMTS1, ADAMTS13, ADAMTS16, ADAMTS18, ADAMTS4, ADAMTSL4, ADAP1, ADCK1, ADCY1, ADCY5, ADCY8, ADD3, ADGRA2, ADGRA3, ADGRE1, ADGRE2, ADGRF5, ADGRG1, ADGRG3, ADGRG7, ADGRL2, ADHFE1, ADNP2, ADRA1B, ADRA2A, AFG2A, AGA, AGAP1, AGBL2, AGGF1, AGK, AGMAT, AGO1, AGPAT4, AGRN, AHCTF1, AHCYL1, AHNAK, AIFM2, AK3, AKAP10, AKAP13, AKAP17A, AKAP6, AKAP7, AKAP8, AKAP9, AKR1B10, AKR1D1, AKT1, ALCAM, ALDH1L1, ALDH3A2, ALDH7A1, ALDH9A1, ALG10B, ALG8, ALKBH3, ALMS1, ALOX5, ALS2, AMD1, AMPH, ANAPC4, ANK1, ANK3, ANKH, ANKLE2, ANKRD11, ANKRD13C, ANKRD44, ANKRD53, ANKRD55, ANKS1B, ANKS6, ANO10, ANO3, ANO5, ANTXR1, ANXA11, ANXA5, ANXA9, AOAH, AOX1, AP1AR, AP1G2, AP3D1, APOBEC1, APPL2, APTX, ARAP2, ARCN1, AREL1, ARHGAP18, ARHGAP26, ARHGAP28, ARHGAP29, ARHGAP32, ARHGDIA, ARHGEF10, ARHGEF11, ARHGEF2, ARHGEF39, ARHGEF5, ARHGEF9, ARID2, ARPC4-TTLL3, ARRDC4, ARSD, ARSF, ARSG, ARSL, ASB8, ASMTL, ASPM, ASPN, ASTL, ATF2, ATF6, ATF7IP, ATG10, ATIC, ATL3, ATM, ATP10A, ATP11A, ATP11C, ATP2A1, ATP2A2, ATP2B4, ATP5F1A, ATP6V0D2, ATP6V1A, ATP6V1C1, ATP8A2, ATP8B2, ATR, ATXN2L, AUTS2, AXDND1, AXIN1, B3GAT1, BACC1, BACH2, BANK1, BAZ2A, BBS7, BBX, BCAS1, BCL10, BCL11A, BCORL1, BCR, BDP1, BEND2, BFSP1, BICC1, BLK, BLM, BLNK, BLOC1S5, BLTP3A, BLZF1, BMAL1, BMP1, BOC, BPI, BRD7, BRDT, BRF2, BRINP3, BRIP1, BRSK1, BRWD1, BTAF1, BYSL, C11orf58, C11orf65, C1orf174, C20orf96, C3orf18, C5, C5orf34, C8A, C9orf43, CACNA1D, CACNA1F, CACNA2D2, CADM1, CADPS, CAGE1, CALCB, CALCOCO2, CALD1, CALR3, CAMK2A, CAMK2G, CAMLG, CAMSAP2, CAMTA1, CAND2, CAPNS1, CARD8, CARF, CASD1, CASP7, CATSPERE, CATSPERT, CBL, CBLN1, CC2D2B, CCAR1, CCAR2, CCDC137, CCDC157, CCDC158, CCDC171, CCDC18, CCDC24, CCDC30, CCDC33, CCDC38, CCDC47, CCDC7, CCDC73, CCDC77, CCDC91, CCHCR1, CCL11, CCL13, CCL21, CCL3, CCNB1, CCNL1, CCR6, CCR7, CCSER1, CCT2, CCT6A, CD101, CD163, CD180, CD1E, CD36, CD79B, CD9, CDC16, CDC42BPA, CDC42EP1, CDCA2, CDCA4, CDH11, CDH2, CDH20, CDH24, CDH3, CDH4, CDH5, CDH6, CDH7, CDK5RAP2, CDK8, CDS2, CEACAM5, CELSR3, CENPI, CEP192, CEP44, CEP83, CEP89, CERS5, CES2, CES5A, CFAP206, CFAP58, CFAP68, CFAP70, CGA, CHAF1B, CHD1, CHD2, CHD4, CHFR, CHKA, CHL1, CHPF2, CHRNB3, CHRND, CHST4, CHUK, CIMAP2, CIMAP3, CKAP5, CKMT2, CLCA2, CLCN2, CLCN7, CLEC1A, CLEC4D, CLK4, CLMN, CLSPN, CLSTN2, CLYBL, CMTM7, CNDP1, CNDP2, CNKSR2, CNOT1, CNTN1, CNTN3, CNTNAP1, COASY, COG2, COG4, COG5, COIL, COL11A1, COL14A1, COL15A1, COL16A1, COL17A1, COL18A1, COL1A1, COL22A1, COL2A1, COL3A1, COL4A2, COL4A4, COL4A6, COL5A1, COL5A2, COL6A3, COL6A5, COL7A1, COP1, COPA, COPS4, COPS5, COPS7B, CPA3, CPEB4, CPM, CPS1, CRACD, CRB1, CREBRF, CREG1, CRIP2, CRISPLD2, CRMP1, CRTAC1, CRY2, CRYZL1, CSMD2, CSMD3, CSNK1E, CSNK2A2, CSPG4, CSPG5, CSPP1, CSRNP2, CST9, CSTF1, CSTPP1, CTAG2, CTAGE1, CTCFL, CTDP1, CTNNA3, CTNNAL1, CTNNB1, CTPS2, CUBN, CUL4B, CUL5, CUL7, CUZD1, CXXC1, CYB5A, CYB5R4, CYLD, CYP11B1, CYP27A1, CYP2C9, CYP3A5, CYTH1, CYYR1, DAAM1, DAB2IP, DACH1, DAG1, DAGLA, DAOA, DARS1, DBT, DCAF12L1, DCAF6, DCBLD1, DCC, DCHS2, DCK, DCN, DCP1B, DCTN4, DCUN1D1, DCUN1D4, DDX23, DDX4, DDX43, DDX53, DDX56, DECR1, DEFB1, DENND1B, DENND4A, DEPDC1B, DERL1, DFFB, DGKG, DHX16, DHX33, DHX36, DIAPH2, DIDO1, DIP2C, DKK2, DLC1, DLD, DLL3, DMAC1, DMD, DMGDH, DMRTA1, DMXL2, DNAAF4, DNAH11, DNAH2, DNAH3, DNAH5, DNAH8, DNAI3, DNAI7, DNAJB1, DNAJC14, DNAJC16, DNMT1, DNMT3B, DNTTIP1, DOCK10, DOCK11, DOCK3, DOCK8, DOP1A, DOP1B, DOT1L, DPP10, DPY19L1, DPY19L3, DPYSL3, DRC7, DRP2, DSCAM, DSTYK, DUOX2, DUSP1, DUSP21, DUSP5, DUSP7, DUT, DYDC1, DYNC1I1, DYNC1LI2, DYRK2, DYRK3, DZIP3, E2F6, E2F8, ECE1, ECHDC1, ECT2L, EDNRB, EEA1, EEIG1, EFCAB6, EGFR, EGR2, EHD3, EHMT2, EIF2AK1, EIF2D, EIF3B, EIF3I, EIF3J, EIF3L, EIF3M, EIF4A1, EIF4G3, ELAPOR2, ELAVL1, ELOA, ELOA2, ELP1, EMC10, EML3, EMSY, ENGASE, ENPEP, ENPP3, ENPP6, EOGT, EOMES, EP400, EPB41, EPB41L1, EPB41L3, EPB41L4B, EPB42, EPHB2, EPN2, ERAP1, ERBB2, ERCC4, ERI3, ERICH1, ERMP1, ERO1B, ERVW-1, ESR1, ESRRB, ESS2, ESYT1, ETF1, ETHE1, ETV5, EVL, EXTL1, EYA4, EYS, F3, F8, F9, FAM107B, FAM110B, FAM120A, FAM124A, FAM135B, FAM149A, FAM184A, FAM47A, FANCG, FANCM, FARP1, FASTKD4, FAT1, FAT3, FAXC, FBLN1, FBN2, FBXL13, FBXL4, FBXO25, FBXW7, FCER1A, FCGR2A, FER1L6, FERMT3, FEZ1, FGD4, FGF6, FGFR1, FGFR4, FHOD1, FIBIN, FIG4, FIGNL1, FLG, FLNB, FLNC, FLT1, FMN2, FMO4, FMR1, FNBP4, FNDC3A, FNIP1, FNTA, FOXG1, FOXJ2, FOXN3, FOXR1, FOXR2, FOXRED2, FRMPD1, FRMPD2, FRRS1, FRY, FRYL, FSCN3, FSTL5, FTO, FUBP1, FXR1, FZD1, FZD2, FZD4, GABBR1, GABRA2, GABRE, GADL1, GALE, GALNT13, GALNT8, GALR1, GATM, GDF10, GDF11, GEN1, GFRAL, GHITM, GJA5, GJD2, GLA, GLB1L2, GLCCI1, GLRX3, GLT1D1, GLYATL3, GMCL1, GNA11, GNB5, GNL3, GNPDA2, GNS, GOLGB1, GPAA1, GPATCH2, GPD1L, GPR156, GPRC5A, GPS1, GPT2, GPX7, GRAMD2A, GRIA1, GRIN3A, GRM1, GRM3, GSDMB, GTF3C3, GTPBP10, GTPBP3, GTPBP4, GTSE1, GUCY2F, GYS2, H3C2, HADH, HADHA, HAS2, HAUS1, HAUS4, HCFC2, HCN1, HCN4, HDAC1, HDLBP, HEATR6, HEATR9, HECTD1, HECTD2, HECTD3, HELLS, HEMGN, HENMT1, HEPH, HERC2, HERC5, HESX1, HEYL, HHAT, HIF1AN, HIVEP1, HKDC1, HLA-A, HLX, HMBOX1, HMCN1, HMG20A, HNF4G, HNMT, HNRNPH2, HNRNPU, HOOK1, HOOK3, HOXD9, HPS5, HROB, HS6ST2, HS6ST3, HSD3B2, HSF2, HTR3A, HTR3B, HTR3E, HTR4, HUWE1, HYAL2, IARS1, ICE1, IDS, IFI44, IFI44L, IFNAR2, IFNE, IFT122, IFT172, IFT70A, IFT81, IGF2R, IGHMBP2, IGSF1, IGSF21, IKBKB, IKZF2, IL10, IL13RA1, IL1R2, IL1RAPL2, IL31RA, IL33R, IL38, IMPG1, IMPG2, INO80, INSYN1, INTS13, INTS6L, INTS7, IPO13, IPO4, IPO9, IPPK, IQCE, IRAK3, IREB2, IRS1, ISCU, ITGA4, ITGA5, ITGB4, ITGB7, ITPKB, ITPR2, IVNS1ABP, IWS1, JAM3, JMY, KAT2B, KAT6A, KATNAL1, KBTBD3, KCNA7, KCNAB1, KCND1, KCNH7, KCNH8, KCNMA1, KCNQ2, KCNT1, KCNV1, KCTD3, KCTD7, KDM4B, KDM4D, KDM5A, KDM5B, KEL, KHDRBS2, KHNYN, KIAA1217, KIF14, KIF17, KIF20A, KIF21A, KIF3A, KIF4B, KIF6, KIN, KLF12, KLF5, KLF6, KLF8, KLHDC2, KLHL14, KLHL15, KLHL32, KLHL36, KLK2, KMT2C, KMT2E, KPNA5, KPTN, KRT10, KRT17, KRT27, KRT36, KRT73, KRTAP5-11, KTN1, L3HYPDH, L3MBTL3, L3MBTL4, LAMA2, LAMA3, LAMB4, LAMC2, LAMP2, LAMTOR3, LAPTM4B, LARGE1, LARGE2, LARP1, LARS2, LBP, LBR, LCP1, LDLR, LDLRAP1, LEO1, LGI3, LGR5, LHX9, LIAS, LIMK1, LIN28B, LIN52, LIN9, LIPG, LIPT1, LMO7, LONRF1, LOX, LOXL3, LPA, LPCAT1, LPCAT2, LPIN1, LPIN3, LRP10, LRP12, LRP2, LRRC3, LRRC31, LRRC34, LRRC40, LRRC41, LRRC66, LRRFIP2, LRSAM1, LSM10, LSR, LTV1, LUC7L2, LUC7L3, LY86, LYN, LZTR1, MACC1, MACF1, MADD, MAEA, MAGEB6, MAGI2, MAGT1, MALT1, MAN2A1, MAN2B1, MAN2C1, MANBA, MAP2K7, MAP3K4, MAP3K6, MAPDA, MAPK1, MAPK8IP1, MAPT, MARCHF10, MARF1, MASP1, MBNL1, MBNL3, MCF2, MCM10, MCM3AP, MCM8, MCOLN3, MDFIC, MDGA2, MDN1, ME2, MED13L, MED17, MED30, MEF2A, MELTF, MERTK, MESD, METTL8, MFN1, MFRP, MFSD1, MFSD8, MGAT5B, MGP, MGRN1, MICU2, MIF4GD, MIGA1, MINDY3, MITF, MKI67, MKRN1, MKRN3, MKX, MLKL, MLPH, MMAA, MMP26, MND1, MOGS, MON2, MORC2, MOSPD2, MPND, MPP1, MRE11, MRPL37, MRPL42, MRTFB, MS4A3, MSANTD1, MSH3, MSH6, MSTN, MT1G, MTBP, MTCL3, MTF2, MTFMT, MTG1, MTHFD1, MTMR7, MTMR9, MTOR, MTRFR, MTRR, MTTP, MTX1, MVP, MX1, MXRA5, MYCBPAP, MYH15, MYH7, MYH7B, MYH8, MYLK, MYO15A, MYO16, MYO18A, MYO1B, MYO1E, MYO3A, MYO5B, MYOD1, MYOM3, MYRIP, NAA15, NAALAD2, NADSYN1, NAE1, NALCN, NAP1L3, NAP1L4, NAV2, NAV3, NBN, NCAPD3, NCKAP1, NCOA3, NCOA6, NCOR2, NCR2, NDUFA10, NEB, NEIL2, NELFCD, NEMF, NET1, NEXN, NF1, NFATC1, NFE2L2, NID1, NID2, NIN, NINL, NISCH, NIT2, NKX6-1, NLGN4X, NLRC4, NLRP2, NLRP7, NLRP9, NMRK2, NOC3L, NOM1, NOP14, NOP53, NOS1AP, NOS3, NOTCH2, NPAS3, NPAS4, NPAT, NPC1L1, NPHS1, NPR3, NPTN, NR2C2, NRAP, NRIP1, NRXN1, NSD1, NSMCE4A, NSRP1, NT5DC1, NTM, NTRK3, NUAK2, NUDCD3, NUDT9, NUP107, NUP153, NUP188, NUP205, NUP210, NUP88, NXPE1, OCRL, ODAM, ODF2L, OGA, OGDH, OLFM3, OPHN1, OPTN, OR10K2, OR10W1, OR1B1, OR1G1, OR1J4, OR2J1, OR2L13, OR4A47, OR4X1, OR52A1, OR5AC2, OR5K3, OR5M9, OR5V1, OR7A17, OSBP2, OSBPL1A, OSGIN2, OTUD4, OTUD6A, P3H1, PABPC5, PADI1, PAH, PANK3, PAPOLG, PAPSS1, PARD3, PARD3B, PARL, PARP8, PASK, PAX3, PBK, PBLD, PBX2, PCCA, PCDH10, PCDH15, PCDH17, PCDHA1, PCDHA13, PCDHA2, PCDHA5, PCDHA6, PCDHAC1, PCDHB1, PCDHB14, PCDHB15, PCDHB2, PCDHB5, PCDHB6, PCDHGA6, PCDHGC5, PCLAF, PCLO, PCMTD2, PCNX3, PDCD1, PDE3A, PDE3B, PDE4DIP, PDE7B, PDGFC, PDGFD, PDGFRA, PDGFRL, PDIA3, PDIA6, PDIK1L, PENK, PFKFB4, PGM3, PHACTR4, PHC1, PHC2, PHF12, PHF19, PHF2, PHF20L1, PHF21A, PIEZO1, PIEZO2, PIGK, PIGU, PIK3AP1, PIK3C2A, PIK3CA, PIK3R4, PILRB, PIR, PITPNM3, PITX2, PIWIL2, PKD1, PKD1L1, PKDCC, PKHD1, PKN2, PKNOX1, PKP1, PLA2G2A, PLAA, PLAG1, PLB1, PLCB3, PLCB4, PLCD1, PLCG1, PLCG2, PLD1, PLEK, PLEKHG7, PLEKHH3, PLIN4, PLK2, PLK4, PLRG1, PLXNA4, PLXNB1, PLXNB2, PLXNC1, PMFBP1, PMPCA, PNCK, PNLIPRP1, PNLIPRP3, PNN, PNO1, PNPLA6, PNPT1, POLR2B, POLR3B, POLR3C, POM121C, POMT2, PON3, POPDC3, POSTN, POU3F4, PPA2, PPAN, PPEF2, PPFIA1, PPIB, PPL, PPM1L, PPP1R12C, PPP1R42, PPP1R9A, PPP4R4, PPP5C, PPRC1, PPWD1, PRAMEF12, PRAMEF2, PRB4, PRDM9, PRDX4, PREP, PREPL, PRKCH, PRKCI, PRKCQ, PRKD1, PRMT2, PRMT7, PROKR1, PROKR2, PROS1, PROSER2, PROZ, PRPF18, PRPF8, PRSS27, PRTG, PRX, PSG1, PSIP1, PSMD3, PSME4, PTEN, PTGDS, PTGS1, PTK2B, PTK7, PTOV1, PTPN12, PTPN21, PTPRA, PTPRE, PTPRJ, PTPRM, PTPRT, PUS7L, PXDNL, PXYLP1, PYGB, PYHIN1, QKI, QSOX1, QTRT2, R3HCC1L, R3HDM2, RAB11FIP3, RAB3GAP2, RABGAP1, RAD18, RAD21, RAD51AP2, RAD54B, RAI14, RALGAPA1, RALGAPB, RALGDS, RALGPS1, RANBP10, RANBP17, RAPGEF2, RAPGEF6, RASA1, RASD2, RASGEF1A, RASGRF2, RASL12, RB1, RBBP5, RBBP7, RBBP8, RBBP8NL, RBM12, RBM34, RBM46, RBM6, RBMS3, RBSN, RCBTB1, RCC1, RDH5, RECQL, RELCH, REPS2, RET, RFC1, RFLNA, RFX6, RGN, RGS20, RGS9, RHBG, RHCE, RHEB, RHOBTB1, RIBC1, RIC8A, RICTOR, RIMS2, RINT1, RIPK2, RLF, RMC1, RMND5B, RNASE4, RNF123, RNF139, RNF144B, RNF149, RNF150, RNF167, RNF168, RNF17, RNF212, RNF213, RNF220, RNF6, RNPS1, ROPN1L, ROR2, ROS1, RPAP3, RPGRIP1, RPGRIP1L, RPH3A, RPIA, RPL10L, RPL22, RPL3, RPN2, RPP40, RPS29, RPS6KA6, RPS6KC1, RPTOR, RRM1, RSPH3, RTN4, RTTN, RUBCN, RUFY1, RUNX1, RXFP2, RXRA, S1PR1, SACK1B, SACM1L, SALL2, SAMD7, SAP30BP, SATB2, SAXO4, SBF2, SBNO1, SBNO2, SBSPON, SCARA3, SCLT1, SCN10A, SCN1A, SCN2A, SCN3A, SCN9A, SDCCAG8, SDHA, SEC14L1, SEC14L3, SEC22C, SEC23IP, SEL1L2, SEL1L3, SELP, SEMA3A, SEMA4D, SEPHS2, SERAC1, SERPINA4, SERPINE1, SERTAD4, SETD1A, SETD2, SETD7, SETDB1, SETX, SFMBT1, SFRP1, SFT2D2, SFXN1, SGCB, SH2D3A, SH2D4A, SH3BP5L, SH3PXD2A, SH3RF2, SHANK1, SHC3, SHOC1, SHOC2, SHPRH, SHROOM1, SHROOM3, SI, SIGLECL1, SIK2, SIK3, SIPA1, SIPA1L2, SIRT2, SIRT5, SIVA1, SIX4, SKA1, SKAP1, SKP2, SLAIN1, SLC10A6, SLC11A1, SLC12A3, SLC15A4, SLC16A2, SLC17A2, SLC18B1, SLC20A2, SLC24A2, SLC24A4, SLC25A12, SLC26A3, SLC26A4, SLC27A4, SLC2A10, SLC2A12, SLC2A2, SLC2A4, SLC2A5, SLC30A5, SLC30A6, SLC34A1, SLC34A2, SLC35D2, SLC35D3, SLC35F1, SLC35F3, SLC36A2, SLC36A4, SLC38A4, SLC38A5, SLC41A1, SLC5A7, SLC60A2, SLC67A2, SLC68A1, SLC6A1, SLC6A14, SLC7A14, SLC7A3, SLC7A6, SLC9A7, SLC9C1, SLCO1B1, SLCO6A1, SLFN12, SLIT1, SLITRK4, SLITRK5, SMAP2, SMARCA2, SMARCAD1, SMC4, SMC5, SMPD2, SMPDL3B, SMPX, SMYD1, SND1, SNRNP200, SNTG1, SNX25, SNX30, SNX31, SNX33, SOCS5, SOD2, SON, SORBS3, SORCS1, SORCS3, SORL1, SORT1, SOS2, SOX10, SP4, SPAG1, SPAG5, SPAG6, SPAG9, SPART, SPG7, SPHK2, SPICE1, SPINK5, SPOCK3, SPTA1, SPTAN1, SPTB, SPTBN4, SPTBN5, SPTLC3, SRGN, SRPRB, SRPX, SRSF1, SS18, ST8SIA6, STAG2, STAMBPL1, STAT1, STAT2, STAT3, STAT4, STAT5A, STK38, STK4, STKLD1, STON1-GTF2A1L, STPG2, STRADA, STRADB, STRN, STRN3, STT3B, STX18, STX5, STXBP2, STXBP4, SUN1, SUPT3H, SUPT5H, SURF1, SUV39H1, SV2A, SVIL, SYBU, SYNE1, SYNE2, SYNGAP1, SYNPO2, SYNRG, SYS1, SYT1, SYTL2, TAAR6, TACC1, TADA3, TAF15, TAF1C, TAF2, TAF3, TAF4, TAF6, TAGAP, TAOK3, TARS2, TAS1R3, TASOR2, TAX1BP1, TBATA, TBC1D1, TBC1D15, TBC1D23, TBC1D31, TBC1D8B, TBCK, TBXT, TCF12, TCF7L1, TCF7L2, TCFL5, TCP1, TDG, TDP1, TDRD3, TDRD5, TDRKH, TECPR2, TEN1, TENM1, TENT5A, TET1, TFCP2, TFE3, TG, THBS3, THEM4, TIAM2, TJP1, TKTL1, TMC7, TMED5, TMEFF1, TMEM135, TMEM14A, TMEM161B, TMEM164, TMEM169, TMEM177, TMEM182, TMEM245, TMEM260, TMEM63A, TMEM94, TMF1, TMPRSS11D, TMPRSS11E, TMPRSS11F, TMTC3, TNC, TNFAIP1, TNFRSF10A, TNFRSF10B, TNIK, TNKS, TNPO1, TNRC6A, TNS4, TOGARAM1, TOMM70, TOP1, TOP3B, TOX2, TOX4, TP53, TP53INP1, TPCN2, TPD52L1, TPMT, TPO, TPR, TPTE2, TRA2A, TRAF3, TRAK2, TRAPPC8, TRIM10, TRIM11, TRIM2, TRIM26, TRIM3, TRIM55, TRMT10A, TRMT1L, TRPA1, TRPC4, TRPC6, TRPM3, TRPM7, TRPS1, TRPV4, TRRAP, TSEN2, TSN, TSPAN16, TSPAN18, TSR1, TTBK2, TTC3, TTC38, TTC39C, TTC6, TTF1, TTF2, TTLL3, TTLL4, TTN, TUBA3C, TUBB3, TUBE1, TUBGCP2, TUBGCP4, TUBGCP5, TUFT1, TUT4, TUT7, TXK, TXNDC12, TXNDC2, TYK2, TYW3, UBAC2, UBE2D3, UBE2G1, UBE2H, UBE3A, UBR2, UBR4, UBR5, UBTD2, UGCG, UGGT2, UGT1A3, UGT2A1, UGT2A3, UGT8, UHMK1, UHRF2, UMODL1, UNC5B, UNC5C, UNC5D, UPK1B, USB1, USH2A, USP12, USP21, USP31, USP33, USP38, USP45, USP5, USP7, UTP20, UTRN, VAMP2, VAV2, VCAN, VIL1, VIPR2, VIRMA, VPS13A, VPS13B, VPS13C, VPS18, VPS41, VPS50, VRK3, VRTN, VSTM4, VWA2, WASF2, WASF3, WASHC4, WASHC5, WDCP, WDR20, WDR24, WDR4, WDR41, WDR47, WDR49, WDR53, WDR70, WDR91, WEE2, WFDC8, WIPF1, WNK4, WRN, WSB1, WWC3, WWP2, XCL1, XIRP1, XIRP2, XKR4, XRCC1, XRCC4, XXYLT1, XYLB, XYLT2, YIF1A, YIPF5, YTHDC1, YTHDC2, ZBTB14, ZBTB24, ZBTB4, ZBTB41, ZBTB43, ZBTB48, ZC3H11A, ZC3H12A, ZC3H7A, ZCCHC14, ZCCHC4, ZDHHC21, ZDHHC3, ZFAT, ZFC3H1, ZFX, ZHX1, ZIC4, ZIM2, ZKSCAN1, ZMAT1, ZMYM4, ZMYND15, ZNF100, ZNF146, ZNF17, ZNF175, ZNF184, ZNF226, ZNF233, ZNF235, ZNF236, ZNF253, ZNF284, ZNF292, ZNF302, ZNF304, ZNF324, ZNF333, ZNF345, ZNF385D, ZNF416, ZNF419, ZNF423, ZNF451, ZNF514, ZNF519, ZNF560, ZNF572, ZNF576, ZNF577, ZNF607, ZNF619, ZNF644, ZNF662, ZNF664, ZNF665, ZNF667, ZNF678, ZNF689, ZNF691, ZNF74, ZNF780B, ZNF783, ZNF790, ZNF799, ZNF81, ZNF814, ZNF92, ZNFX1, ZPBP, ZRANB2, ZSCAN20, ZSWIM2, ZYG11B
